Paper: PMC8837554 (part 1 of 2)
Gene lists read by software from the paper's tables and supplementary files (Rummagene). Names were converted to human gene symbols, whatever the organism studied; row order is not kept.

Column: 41588_2021_990_MOESM4_ESM.xlsx-Supplementary_Table_3a-Unnamed_1; 41588_2021_990_MOESM4_ESM.xlsx-Supplementary_Table_3b-Unnamed_1; 41588_2021_990_MOESM4_ESM.xlsx-Supplementary_Table_3c-Unnamed_1; 41588_2021_990_MOESM4_ESM.xlsx-Supplementary_Table_11c-Unnamed_1; 41588_2021_990_MOESM4_ESM.xlsx-Supplementary_Table_12a-Unnamed_2; and 3 more
Caption: aIHGC20**1**  Supplementary Tables 1–20
Genes (68): ABHD17C AMBRA1 ANKDD1B ANKRD36C ASTN2 ATP2B1 ATRIP C1orf87 CACNA1A CAMTA1 CARF CFDP1 CNNM2 DLST EHMT2 FHL5 HMOX2 HOXB3 HPSE2 HTRA1 IFT43 INPP5A INPP5B IRAG1 ITGB5 KCNK5 KIF26B LRCH1 LRP1 MACF1 MEF2D MLXIPL MPPED2 MRC2 MRGPRE MYO3B NCOR2 NFIB NOL4L NSD1 PDZRN4 PHACTR1 PLA2G4A PLCE1 PRDM16 PTK2B RABGAP1L RBM20 REV3L RNF213 RUNX1 SERPINA1 SLC24A3 SMG6 SNX24 SUGCT SUGP1 TBC1D16 TGFBR3 THADA TJP2 TMEM51 TSPAN12 YAP1 ZBTB4 ZEB2 ZMYND8 ZNF462

Column: 41588_2021_990_MOESM4_ESM.xlsx-Supplementary_Table_4-Unnamed_7
Caption: aIHGC20**1**  Supplementary Tables 1–20
Genes (33): AJAP1 ASTN2 BAZ1B CARF CFDP1 DLG2 FHL5 GJA1 GPR149 HPSE2 IGSF9B INPP5A JAG1 KCNK5 LINGO2 LRP1 LRRIQ3 MEF2D MMP16 MPPED2 NOTCH4 NOVA1 NRP1 PHACTR1 PLCE1 PRDM16 RNF213 SLC24A3 TGFBR2 TRPM8 TSPAN2 YAP1 ZMYND8

Column: 41588_2021_990_MOESM4_ESM.xlsx-Supplementary_Table_7a-Unnamed_6; 41588_2021_990_MOESM4_ESM.xlsx-Supplementary_Table_7a-Unnamed_7
Caption: aIHGC20**1**  Supplementary Tables 1–20
Genes (36): AMPD1 ANKRD36C ARID4A ASTL B9D2 BOLA1 DENND2C DNAJA3 FBXW12 FHL5 HJURP HMGXB3 IRAG1 LATS1 LRP11 MACF1 MEF2D MLXIPL MRGPRE MTCH2 MTMR11 NCOR2 NDUFS3 NUP43 PCMT1 PLCE1 POC5 REV3L SERPINA1 SLC26A2 SPATA19 TGFB1 TRIM33 ZBTB4 ZNF462 ZNF654

Column: 41588_2021_990_MOESM4_ESM.xlsx-Supplementary_Table_7b-Unnamed_6
Caption: aIHGC20**1**  Supplementary Tables 1–20
Genes (237): ABHD17C ABI2 ACTR10 ADRA2B AGBL2 AMBRA1 AMPD1 ANKDD1B ANKRD36C ARHGAP1 ARID4A ARMH4 ASTL ASTN2 ATG13 ATP1B2 ATP2B1 ATRIP B9D2 BAZ1B BCAS2 BCL7B BMP8A BMPR2 BOLA1 C1QTNF4 C1orf122 C1orf87 C3orf38 CACNA1A CADM2 CALCB CAMTA1 CARF CCDC51 CCDC87 CCS CDIP1 CELF1 CFDP1 CGGBP1 CHRM4 CHST6 CNNM2 COL4A1 CORO7 CORO7-PAM16 CREB3L1 CSDE1 CSF1R CYP21A2 DENND2C DGCR8 DGKZ DHX36 DLST DNAJA3 DNAJC1 DYRK3 EHMT1 EHMT2 EYA2 F2 FAM117B FBXW12 FCF1 FCGR1A FHL5 FNBP4 FUT9 FXN GATAD2A GINM1 GMIP GPAT2 H2BC18 H2BC21 HARBI1 HIC1 HJURP HMGXB3 HMOX2 HOXB3 HOXB4 HOXD1 HOXD10 HOXD3 HPSE2 HTRA1 IFT43 INPP5A INPP5B IRAG1 ITGB5 KATNA1 KCNK5 KIAA0040 KIF26B LATS1 LRCH1 LRFN5 LRP1 LRP11 MACF1 MANEAL MAPKAPK2 MAU2 MDK MEF2D MLLT10 MLXIPL MPPED2 MRC2 MRGPRE MROH2A MTCH2 MTF1 MTMR11 MUC13 MYO1A MYO3B NBEAL1 NCAN NCAPH NCOR2 NDUFA13 NDUFS3 NEMP1 NEU1 NFIB NGF NMRAL1 NOA1 NOL4L NRAS NSD1 NUP160 NUP43 ONECUT2 OTUD7B PABPC4 PBX4 PCMT1 PDZRN4 PHACTR1 PHB1 PLA2G4A PLCE1 PLEKHA1 PLXNB1 POC5 PPIC PRDM16 PROX2 PSMA3 PSMC3 PTK2B PTPMT1 RAB3IL1 RABGAP1L RANBP1 RAPH1 RAPSN RBM14 RBM14-RBM4 RBM20 RBM4 RBM4B REST REV3L RNF213 RPRD2 RPS6KL1 RUNX1 SENP3 SERPINA1 SF3B4 SHBG SHISA5 SKIC2 SKIDA1 SLC24A3 SLC26A2 SLC39A13 SLC60A2 SLX4IP SMG6 SNRNP200 SNX2 SNX24 SPATA19 SPI1 SPTBN2 STARD7 STAT6 SUGCT SUGP1 SV2A TANGO2 TARS2 TBC1D16 TBL2 TGFB1 TGFBR3 THADA TIGD6 TJP2 TLK2 TMA7 TMEM170A TMEM51 TMEM91 TNFSF12 TNFSF12-TNFSF13 TNN TP53 TRAF3IP2 TREX1 TRIM33 TRMT2A TRPM8 TSPAN12 TTLL5 UFL1 WDR12 YAP1 YJEFN3 YLPM1 YRDC ZBTB4 ZDHHC8 ZEB2 ZMYND8 ZNF408 ZNF462 ZNF474 ZNF654

Column: 41588_2021_990_MOESM4_ESM.xlsx-Supplementary_Table_7b-Unnamed_7
Caption: aIHGC20**1**  Supplementary Tables 1–20
Genes (237): ABHD17C ABI2 ACTR10 AGBL2 AMBRA1 AMPD1 ANKDD1B ANKRD36C ARHGAP1 ARID4A ARMH4 ASTL ASTN2 ATG13 ATP1B2 ATP2B1 ATRIP B9D2 BAZ1B BCAS2 BCL7B BMP8A BMPR2 BOLA1 C1QTNF4 C1orf122 C1orf87 C3orf38 CACNA1A CADM2 CALCB CAMTA1 CARF CCDC188 CCDC51 CCDC87 CCS CDIP1 CELF1 CFDP1 CGGBP1 CHRM4 CHST6 CNNM2 COL4A1 CORO7 CORO7-PAM16 CREB3L1 CSDE1 CSF1R DENND2C DGCR8 DGKZ DHX36 DLST DNAJA3 DNAJC1 DYRK3 EHMT1 EHMT2 EYA2 F2 FAM117B FBXW12 FCF1 FCGR1A FHL5 FNBP4 FUT9 FXN GATAD2A GINM1 GMIP GPAT2 H2BC18 H2BC21 HARBI1 HIC1 HJURP HMGXB3 HMOX2 HOXB3 HOXB4 HOXD1 HOXD10 HOXD3 HPSE2 HTRA1 IFT43 INPP5A INPP5B IRAG1 ITGB5 KATNA1 KCNK5 KIAA0040 KIF26B LATS1 LOC124904411 LRCH1 LRFN5 LRP1 LRP11 MACF1 MANEAL MAPKAPK2 MAU2 MDK MEF2D MLLT10 MLXIPL MPPED2 MRC2 MRGPRE MROH2A MTCH2 MTF1 MTMR11 MUC13 MYO1A MYO3B NBEAL1 NCAN NCAPH NCOR2 NDUFA13 NDUFS3 NEMP1 NEU1 NFIB NGF NMRAL1 NOA1 NOL4L NRAS NSD1 NUP160 NUP43 ONECUT2 PABPC4 PBX4 PCMT1 PDZRN4 PHACTR1 PHB1 PLA2G4A PLCE1 PLEKHA1 PLXNB1 POC5 PPIC PRDM16 PROX2 PSMA3 PSMC3 PTK2B PTPMT1 RAB3IL1 RABGAP1L RANBP1 RAPH1 RAPSN RBM14 RBM14-RBM4 RBM20 RBM4 RBM4B REST REV3L RNF213 RPRD2 RPS6KL1 RUNX1 SENP3 SERPINA1 SF3B4 SHBG SHISA5 SKIC2 SKIDA1 SLC24A3 SLC26A2 SLC39A13 SLC60A2 SLX4IP SMG6 SNRNP200 SNX2 SNX24 SPATA19 SPI1 SPTBN2 STARD7 STAT6 SUGCT SUGP1 SV2A TANGO2 TARS2 TBC1D16 TBL2 TGFB1 TGFBR3 THADA TIGD6 TJP2 TLK2 TMA7 TMEM170A TMEM51 TMEM91 TNFSF12 TNFSF12-TNFSF13 TNN TP53 TRAF3IP2 TREX1 TRIM33 TRMT2A TRPM8 TSPAN12 TTLL5 UFL1 WDR12 YAP1 YJEFN3 YLPM1 YRDC ZBTB4 ZDHHC8 ZEB2 ZMYND8 ZNF408 ZNF462 ZNF474 ZNF475 ZNF654

Column: 41588_2021_990_MOESM4_ESM.xlsx-Supplementary_Table_9-Unnamed_4
Caption: aIHGC20**1**  Supplementary Tables 1–20
Genes (472): ABCA1 ABCF1 ABHD17C ACTN3 ACTR10 ACTR1A ACYP1 ADAMTSL4 ADAT1 AMPD3 AMT ANKDD1B ANKRD31 ANKRD36C ANXA9 APH1A ARFGAP2 ARHGAP1 ARID4A ARID5A ARL14EP ARMH4 ARMS2 ARNT ARVCF AS3MT ASGR2 ASTL ASXL1 ATF6B ATG10 ATG13 ATP1B2 ATP2B1 ATP5MK ATRIP B3GAT2 B3GNT8 B9D2 BANF1 BBS1 BBS5 BCAR1 BCKDHA BCL7B BEST1 BIRC2 BMP8A BMPR2 BNIPL BORCS7 BTBD16 C1orf122 C1orf54 C1orf87 C22orf39 C3orf38 C3orf62 C4BPB CACYBP CALCB CARD14 CARF CARNS1 CBX1 CCDC51 CCDC87 CCDC97 CCND2 CCS CD55 CD68 CDC25A CDC42SE1 CDC7 CDIP1 CDK13 CEACAM4 CELSR3 CERS2 CERT1 CFDP1 CGGBP1 CHRNA2 CHRNB1 CHST6 CIAO1 CKAP5 CNNM1 CNNM4 CNTROB COMMD7 COMT COPB1 CORO7 CPED1 CREBRF CSF1R CSNK1G3 CSPG5 CTSF CTSK CTSS CTSW CUEDC2 CYP17A1 CYP2C8 CYP2C9 CYP2S1 DALRD3 DDB2 DDO DDR1 DGCR8 DGKZ DHX36 DLST DMAC2 DNAH2 DNAJA3 DPH1 DPP3 DYNC2LI1 DYRK3 ECM1 EIF2B2 EIF4A1 ENTPD5 EPHA10 ERICH2 ERICH4 ESD EXOSC5 EYA2 F2 FADS1 FADS2 FADS3 FAHD2A FAM117B FAM47A FBXO31 FBXW12 FCF1 FERRY3 FGF11 FGFR4 FHAD1 FHL3 FHL5 FLOT1 FLVCR2 FTH1 FXN GAD1 GALNT4 GATAD2A GCNT4 GFOD1 GINM1 GJA1 GMIP GOLPH3L GPAT2 GPX1 GXYLT1 HARBI1 HDHD2 HELLS HFE HIC1 HLA-B HLA-C HLA-DQA1 HLA-DQA2 HLA-DQB1 HLA-DQB2 HLA-DRB5 HLA-G HMGCR HMGXB3 HMOX2 HNRNPUL1 HORMAD1 HOXB2 HOXB3 HOXB4 HOXB6 HOXB7 HPCAL4 HPSE2 HSPA1A HTR1F HTRA1 ICA1L IER3 IFI27L1 IFI27L2 IGFBP7 IGSF9B IKBKE IL10 IL19 IL24 INA ING3 INPP5B INSC IRAG1 ITGB5 ITPK1 ITPRIPL1 JPH3 KANSL3 KATNA1 KATNAL2 KCNE2 KCNIP3 KCNK5 KIAA0586 KLHDC4 KLHDC8B KNDC1 LAMP5 LATS1 LEPROT LMAN2 LMAN2L LPAR2 LRCH1 LRFN4 LRFN5 LRP1 LRP11 LTBP2 LYSMD1 LYVE1 MACF1 MADD MAL MAMDC2 MANEAL MAP4 MAU2 MCL1 MDK MEAF6 MEF2D MGRN1 MICA MICB MINDY1 MLH3 MLLT10 MLLT11 MLXIPL MPDU1 MPPED2 MRC2 MRGPRE MRPS14 MRPS21 MRPS6 MSH5 MTF1 MTG1 MXD3 MYO3B NAB2 NBEAL1 NCKIPSD NCOR2 NCR3 NDUFS5 NEBL NEK9 NEMP1 NEU1 NEURL3 NFE2L1 NFIB NICN1 NKX2-5 NME6 NMRAL1 NOA1 NOC3L NOL4L NPAS4 NR1H3 NR4A2 NT5C2 NUCKS1 NUP43 OGFRL1 OXCT2 P4HTM PABPC4 PAM16 PBX4 PC PCGF6 PCMT1 PDCD4 PDE3B PELI3 PGF PGM5 PHACTR1 PHF21A PIAS2 PLA2G4A PLCE1 PLEKHA1 PLEKHH2 PLXNB1 PNPLA7 POC1B POC1B-GALNT4 POC5 POLK POLR2A POLR2B PPHLN1 PPIC PPIE PPIL4 PPT2 PRELID1 PRKAR2A PROM2 PROX2 PRRT1 PSORS1C1 PSORS1C2 PTGS2 PTK2B QRICH1 R3HDM2 RAB24 RAB3IL1 RABAC1 RABGAP1L RAD9A RAET1E RAET1G RANBP1 RAPH1 RASSF5 RBM20 RBMS2 RCE1 REST REV3L RHOD RIMS1 RIN1 RMC1 RNF141 RNF213 RNF39 RPF2 RPRD2 RPS23 RPS6KL1 RTN4R SAT2 SCRN2 SEMA6C SENP3 SERPINA1 SETDB1 SF3A3 SF3B2 SFXN2 SGSM2 SH3PXD2A SHD SHISA5 SKAP1 SKIC2 SKIDA1 SLC16A10 SLC24A3 SLC26A2 SLC26A6 SLC35G6 SLC39A13 SLC5A3 SLC60A2 SNCAIP SNIP1 SNX2 SNX24 SOX15 SP5 SPATA19 SPI1 SPINK8 SRR STAT6 SUGCT SV2C TANGO2 TARS2 TBC1D12 TBC1D16 TBC1D7 TBKBP1 TBL2 TCTA TGFB1 TGFBR3 THADA TIGAR TIGD6 TIPE2 TJP2 TM6SF2 TM9SF4 TMA7 TMED10 TMEM102 TMEM127 TMEM170A TMEM50B TMEM51 TMEM79 TMEM91 TNFSF12 TNFSF12-TNFSF13 TNFSF13 TOP6BL TPR TRAF3IP2 TREX1 TRIM26 TRIM32 TRIM35 TRIM50 TRIM8 TRMT2A TSPAN12 TSPAN2 UBR7 UFL1 UIMC1 ULBP2 UMPS UTP11 VPS26B WBP1L WDR12 WDR6 YAP1 YJEFN3 YRDC ZBTB4 ZC2HC1C ZC3H12D ZCCHC14 ZDHHC24 ZDHHC8 ZEB2 ZFP36L2 ZMYND8 ZNF101 ZNF462 ZNF506 ZNF514 ZNF589 ZNF654

Column: 41588_2021_990_MOESM4_ESM.xlsx-Supplementary_Table_9-Unnamed_7
Caption: aIHGC20**1**  Supplementary Tables 1–20
Genes (472): ABCA1 ABCF1 ABHD17C ACTN3 ACTR10 ACTR1A ACYP1 ADAMTSL4 ADAT1 ADRA2B AMPD3 AMT ANKDD1B ANKRD31 ANKRD36C ANXA9 APH1A ARFGAP2 ARHGAP1 ARID4A ARID5A ARL14EP ARMH4 ARMS2 ARNT ARVCF AS3MT ASGR2 ASTL ASXL1 ATF6B ATG10 ATG13 ATP1B2 ATP2B1 ATP5MK ATRIP B3GAT2 B3GNT8 B9D2 BANF1 BBS1 BBS5 BCAR1 BCKDHA BCL7B BEST1 BIRC2 BMP8A BMPR2 BNIPL BORCS7 BTBD16 C1GALT1C1L C1orf122 C1orf54 C1orf87 C22orf39 C3orf38 C3orf62 C4BPB CACYBP CALCB CARD14 CARF CARNS1 CBX1 CCDC188 CCDC51 CCDC87 CCDC97 CCND2 CCS CD55 CD68 CDC25A CDC42SE1 CDC7 CDIP1 CDK13 CEACAM4 CELSR3 CERS2 CERT1 CFDP1 CGGBP1 CHRNA2 CHRNB1 CHST6 CIAO1 CKAP5 CNNM1 CNNM4 CNTROB COMMD7 COMT COPB1 CORO7 CPED1 CREBRF CSF1R CSNK1G3 CSPG5 CTSF CTSK CTSS CTSW CUEDC2 CYP17A1 CYP2C8 CYP2C9 CYP2S1 DALRD3 DDB2 DDO DDR1 DGCR8 DGKZ DHX36 DLST DMAC2 DNAH2 DNAJA3 DPH1 DPP3 DYNC2LI1 DYRK3 ECM1 EIF2B2 EIF4A1 ENTPD5 EPHA10 ERICH2 ERICH4 ESD EXOSC5 EYA2 F2 FADS1 FADS2 FADS3 FAHD2A FAM117B FAM47A FBXO31 FBXW12 FCF1 FERRY3 FGF11 FGFR4 FHAD1 FHL3 FHL5 FLOT1 FLVCR2 FTH1 FXN GAD1 GALNT4 GATAD2A GCNT4 GFOD1 GINM1 GJA1 GMIP GOLPH3L GPAT2 GPX1 GXYLT1 HARBI1 HDHD2 HELLS HIC1 HLA-B HLA-C HLA-DQA1 HLA-DQA2 HLA-DQB1 HLA-DQB2 HLA-DRB5 HLA-G HMGCR HMGXB3 HMOX2 HNRNPUL1 HORMAD1 HOXB2 HOXB3 HOXB4 HOXB6 HOXB7 HPCAL4 HPSE2 HSPA1A HTR1F HTRA1 ICA1L IER3 IFI27L1 IFI27L2 IGFBP7 IGSF9B IL10 IL19 IL24 INA ING3 INPP5B INSC IRAG1 ITGB5 ITPK1 ITPRIPL1 JPH3 KANSL3 KATNA1 KATNAL2 KCNE2 KCNIP3 KCNK5 KIAA0586 KLHDC4 KLHDC8B KNDC1 LAMP5 LATS1 LEPROT LMAN2 LMAN2L LOC124902694 LPAR2 LRCH1 LRFN4 LRFN5 LRP1 LRP11 LTBP2 LYSMD1 LYVE1 MACF1 MADD MAL MAMDC2 MANEAL MAP4 MAU2 MCL1 MDK MEAF6 MEF2D MGRN1 MICA MICB MINDY1 MLH3 MLLT10 MLLT11 MLXIPL MPDU1 MPPED2 MRC2 MRGPRE MRPS14 MRPS21 MRPS6 MSH5 MTF1 MTG1 MXD3 MYO3B NAB2 NBEAL1 NCKIPSD NCOR2 NCR3 NDUFS5 NEBL NEK9 NEMP1 NEU1 NEURL3 NFE2L1 NFIB NICN1 NKX2-5 NME6 NMRAL1 NOA1 NOC3L NOL4L NPAS4 NR1H3 NR4A2 NT5C2 NUCKS1 NUP43 OGFRL1 OXCT2 P4HTM PABPC4 PAM16 PBX4 PC PCGF6 PCMT1 PDCD4 PDE3B PELI3 PGF PGM5 PHACTR1 PHF21A PIAS2 PLA2G4A PLCE1 PLEKHA1 PLEKHH2 PLXNB1 PNPLA7 POC1B POC1B-GALNT4 POC5 POLK POLR2A POLR2B PPHLN1 PPIC PPIE PPIL4 PPT2 PRELID1 PRKAR2A PROM2 PROX2 PRRT1 PSORS1C1 PSORS1C2 PTGS2 PTK2B QRICH1 R3HDM2 RAB24 RAB3IL1 RABAC1 RABGAP1L RAD9A RAET1E RAET1G RANBP1 RAPH1 RBM20 RBMS2 RCE1 REST REV3L RHOD RIMS1 RIN1 RMC1 RNF141 RNF213 RNF39 RPF2 RPRD2 RPS23 RPS6KL1 RTN4R SAT2 SCRN2 SEMA6C SENP3 SERPINA1 SETDB1 SF3A3 SF3B2 SFXN2 SGSM2 SH3PXD2A SHD SHISA5 SKAP1 SKIC2 SKIDA1 SLC16A10 SLC24A3 SLC26A2 SLC26A6 SLC35G6 SLC39A13 SLC5A3 SLC60A2 SNCAIP SNIP1 SNX2 SNX24 SOX15 SP5 SPATA19 SPI1 SPINK8 SRR STAT6 SUGCT SV2C TANGO2 TARS2 TBC1D12 TBC1D16 TBKBP1 TBL2 TCTA TGFB1 TGFBR3 THADA TIGAR TIGD6 TIPE2 TJP2 TM6SF2 TM9SF4 TMA7 TMED10 TMEM102 TMEM127 TMEM170A TMEM50B TMEM51 TMEM79 TMEM91 TNFSF12 TNFSF12-TNFSF13 TNFSF13 TOP6BL TPR TRAF3IP2 TREX1 TRIM26 TRIM32 TRIM35 TRIM50 TRIM8 TRMT2A TSPAN12 TSPAN2 UBR7 UFL1 UIMC1 ULBP2 UMPS UTP11 VPS26B WBP1L WDR12 WDR6 YAP1 YJEFN3 YRDC ZBTB4 ZC2HC1C ZC3H12D ZCCHC14 ZDHHC24 ZDHHC8 ZEB2 ZFP36L2 ZMYND8 ZNF101 ZNF462 ZNF506 ZNF514 ZNF589 ZNF654

Column: 41588_2021_990_MOESM4_ESM.xlsx-Supplementary_Table_10-Unnamed_2
Caption: aIHGC20**1**  Supplementary Tables 1–20
Genes (836): ABCC3 ABCF1 ABHD11 ABHD17C ABTB3 ACO1 ACP2 ACSM6 ACTN3 ACTR10 ACTR1A ACYP1 ADAM15 ADAMTS5 ADAMTSL4 ADAP2 ADCY9 ADRA2A AEN AGBL2 AKAP3 AKIRIN1 AKR1B1 ALOX15B ALOX5 AMBRA1 AMT ANGPTL5 ANKDD1B ANKRD36 ANKRD36C ANKRD45 ANO6 ANP32E APH1A AREL1 ARFGAP2 ARHGAP1 ARHGAP9 ARHGEF25 ARID4A ARID5A ARIH1 ARIH2 ARL14EP ARL3 ARMH1 ARMH3 ARMH4 ARMS2 ARNT ARVCF AS3MT ASCL2 ASGR2 ASRGL1 ASTL ASTN2 ASXL1 ATF6B ATG10 ATG13 ATL1 ATP1B2 ATP23 ATP2B1 ATP5MC3 ATP5MK ATP6V0A1 ATRIP AURKB B3GAT2 B3GNT8 B9D2 BANF1 BAZ1B BBS1 BCAR1 BCAT1 BCKDHA BCKDK BCL7B BEST1 BHLHE22 BIRC2 BIRC3 BMP8A BNIP1 BOLA1 BORCS7 BORCS8 BORCS8-MEF2B BTAF1 BTBD16 BUD23 C10orf95 C16orf96 C19orf53 C1QTNF4 C1orf115 C1orf122 C1orf162 C1orf174 C1orf198 C1orf56 C1orf87 C3orf38 C3orf62 C4B CA14 CACNA1A CACYBP CADM2 CALCOCO2 CALD1 CALHM2 CAMP CARF CARNS1 CAVIN3 CBR3 CBX1 CCDC51 CCDC87 CCS CCT3 CD14 CD1E CD36 CD68 CD70 CD74 CDC25A CDC7 CDIP1 CDK5RAP3 CEACAM21 CELF1 CEP120 CERS2 CERT1 CFAP300 CFDP1 CGGBP1 CHMP2B CHRM4 CHRNA2 CHRNB1 CIAO1 CIBAR1 CKAP4 CKAP5 CKMT2 CLDN7 CLEC1B CLEC4E CLEC5A CLIC2 CNNM1 CNNM2 CNNM4 COL4A1 COL7A1 COL8A2 COL9A2 COMMD7 COMT COPZ2 CORO7 CORO7-PAM16 CPA3 CPED1 CREBRF CSF1R CSNK1A1 CSTPP1 CTDSPL CTNND1 CTRB1 CTSA CTSF CTSH CTSS CTTN CXCL5 CYBB CYBRD1 CYP17A1 CYP1B1 CYP27B1 CYP2C18 CYP4F22 DACT1 DAGLA DALRD3 DARS2 DCTN2 DDB2 DDIAS DDO DDR1 DDX55 DENND1A DENND2C DGCR8 DGKZ DLST DMAC2 DNAJA3 DNAJC10 DNALI1 DNMT3B DPH1 DPP3 DPYSL4 DST DUSP2 ECM1 EEF1AKMT3 EFNB3 EIF2B2 EIF2D EIF3M EIF4E2 ELMO2 EMP1 ENTREP1 EPDR1 EPHA10 EPHB2 EPHX2 EPHX4 ERBB2 ERICH4 ESD EXOSC5 EYA2 F13A1 F2 F2RL2 FADS3 FAHD2B FAM117B FAM178B FAM180B FAM20C FBP1 FBXW12 FCGR1A FCMR FCN1 FECH FEN1 FER1L5 FERMT3 FGF11 FGFR4 FHL3 FHL5 FNBP4 FRMD4B FUT9 FXN FXYD6 FZD9 GAD1 GALNT4 GAPDH GATAD2A GCNT4 GINM1 GJA1 GLI1 GLMP GLP1R GNB1L GNG11 GNGT2 GOLGA7B GOLPH3L GPAT2 GPATCH4 GPBAR1 GPER1 GPHN GPR52 GPX1 GRN GRPEL2 GTF2H4 GTF3C1 GUSB H2AC8 H2BC18 H3C13 H4C1 H4C14 H4C15 HAPLN4 HARBI1 HCK HDC HDHD2 HFE HFM1 HIC1 HJURP HLA-B HLA-C HLA-DOB HLA-DQA2 HLA-DQB1 HLA-DQB2 HLA-DRB5 HLA-G HMGXB3 HMOX2 HMX3 HNMT HOMER2 HORMAD1 HOXB1 HOXB2 HOXB3 HOXB4 HOXB5 HOXB6 HOXB7 HOXB9 HOXD3 HOXD8 HPCAL4 HPSE2 HSD17B6 HSF2 HSP90AB1 HSPA1L HTR1F HTRA1 ICA1L IER2 IER3 IER3IP1 IFI27 IFI27L2 IFNAR1 IGFBP2 IGFBP7 IGSF9B IHO1 IL10RB IL19 IMPDH2 INA ING3 INPP5A INPP5B INSC IP6K2 IQGAP2 IRAG1 IRX3 ITGB3 ITGB5 ITLN1 ITPRIPL1 JAG1 JAM3 JUP KALRN KATNA1 KBTBD4 KCNIP3 KCNK17 KCNK5 KCTD3 KIAA0040 KIAA0586 KIF3B KIF5A KLHL20 KLHL5 KRT86 KYNU LAMB2 LAMP5 LAMTOR1 LARS1 LATS1 LEPR LGALS2 LGALSL LILRB4 LMAN2L LOX LOXL3 LPAR2 LRCH1 LRFN4 LRFN5 LRP1 LRP11 LRP4 LRRC8D LSM4 LTBP2 LY6G5C LYST LYVE1 MACF1 MACROH2A2 MADD MAFB MANEA MANEAL MAP3K11 MAP3K6 MAP4 MAPK8IP1 MAPKAPK2 MAPRE1 MARCHF9 MARCO MAU2 MDK MEF2B MEF2D MERTK MGLL MGRN1 MICB MICU1 MIP MKKS MLH3 MLLT10 MNT MPDU1 MPPED2 MPZL2 MRC2 MRGPRE MROH2A MRPL10 MRPL11 MRPL24 MRPS14 MRPS21 MRPS6 MS4A14 MTCH2 MTF1 MTHFS MTMR11 MTURN MXD3 MYBPC3 MYL9 MYLIP MYLK MYO1A MYO9B MYRF NAA38 NAB2 NAGPA NAXE NBEAL1 NCAN NCF1 NCKIPSD NDRG2 NDUFAF3 NDUFAF4 NDUFS3 NDUFS5 NEBL NECAP1 NEGR1 NEK9 NEMP1 NEU1 NEURL3 NFE2L1 NFIB NFKB1 NFXL1 NGF NHLH2 NICN1 NKX2-5 NLGN2 NLRC4 NME6 NMRAL1 NOA1 NOC3L NOL4L NOTCH2 NPL NR1H3 NR2C2AP NRAS NRG1 NRGN NSUN5 NT5C2 NUP160 NUP43 ODAD3 ODR4 OLFM1 ONECUT2 OSBPL1A OSBPL5 OTUD7B OVCA2 OXCT2 P2RY2 P4HTM PABPC4 PACSIN3 PALLD PAM PAM16 PAQR6 PCGF6 PCMT1 PCNX3 PCSK5 PDCD11 PDCD4 PDE4DIP PDE5A PDGFRB PDLIM7 PDP1 PEA15 PELI3 PEMT PEPD PF4V1 PFAS PFKFB2 PFKFB4 PHACTR1 PHF21A PHOSPHO1 PIAS2 PLA2G4A PLAAT3 PLAGL2 PLBD1 PLCE1 PLEKHA1 PLEKHH2 PLEKHO1 PLOD2 PLXNB1 PMF1-BGLAP PNKD PNMA1 PNPO POC1B POC1B-GALNT4 POC5 POGZ POLK POLR2B POM121 POU5F1 PPBP PPIC PPIL4 PPM1M PRDX6 PRELID1 PRIM1 PRKAR2A PRLR PRMT2IP PROX2 PRR15L PRUNE1 PRUNE2 PSD3 PSMA3 PSMC3 PSMD4 PSORS1C2 PTGS1 PTGS2 PTK2 PTPMT1 PTPRJ QRICH1 RAB24 RAB3IL1 RAB6B RABGAP1L RAD9A RAET1E RAET1G RANBP1 RAPSN RBBP8 RBM20 RBMS2 RBPMS2 RC3H1 RDH16 REST REV3L RFXANK RHBDL2 RHOA RHOBTB1 RILPL1 RIMS1 RIN1 RIN2 RNASE6 RNF141 RNF213 ROBO1 ROGDI RPA1 RPH3A RPRD2 RPS23 RPS26 RPS6KB2 RPS6KL1 RTN1 RTN4RL1 RUNX1 RYK S100A12 SAMD14 SAT2 SAYSD1 SCAP SCARB1 SCRN2 SDR9C7 SDSL SEC14L5 SEC23B SEMA3C SEMA4A SENP3 SEPTIN4 SERINC1 SERPINB2 SERPINB8 SERPINC1 SERPINI2 SETD4 SF3A3 SFXN2 SGSH SH3BGRL2 SH3BP2 SH3PXD2A SH3PXD2B SH3RF2 SHBG SHISA5 SHMT2 SHTN1 SIDT2 SKAP1 SLC16A10 SLC18B1 SLC1A3 SLC20A1 SLC24A3 SLC26A2 SLC26A6 SLC35D4 SLC39A13 SLC49A4 SLC60A2 SLC68A1 SLC6A12 SLC9A9 SLC9C2 SLX4IP SMG5 SMG6 SMPDL3A SMYD3 SNCAIP SND1 SNF8 SNRNP200 SNX11 SNX2 SNX21 SNX24 SORBS3 SORT1 SOX13 SOX15 SOX4 SPATA19 SPHK1 SPI1 SPINK8 SPOCD1 SPOCK1 SPRED1 SPRYD4 SRP72 SRR SSBP2 STAB1 STARD7 STAT6 STING1 STK32B STMN4 STX12 SUFU SV2A SYP TAB2 TAC3 TAGLN TANGO2 TARS2 TBC1D7 TBKBP1 TBL2 TCEAL1 TCN2 TCTA TFAP2E TGFB1 TGFBI TGFBR2 THADA THBS1 TIGD6 TJP2 TLR5 TM6SF2 TM9SF4 TMA7 TMED10 TMEM121B TMEM127 TMEM144 TMEM158 TMEM170A TMEM176A TMEM176B TMEM258 TMEM51 TMEM88 TMEM91 TNFSF12 TNFSF13 TNN TNNT1 TOMM20L TP53 TP53I3 TRAF3IP2 TREX1 TRIM26 TRIM31 TRIM32 TRIM33 TRIM50 TRIM8 TRIP6 TRIR TRMT2A TRPM4 TSFM TSPAN12 TSPAN2 TSPAN33 TSPAN4 TSR1 TTC16 TTC24 TTLL3 TTLL5 TUBB1 UBE2Z UCN2 UFL1 UGT1A9 ULBP1 ULBP2 UMPS UTP11 VAMP3 VANGL1 VARS2 VASN VNN1 VPS37D VPS45 WBP1L WDR6 XPNPEP1 YAE1 YAP1 YJEFN3 YLPM1 YRDC ZBED3 ZBTB39 ZBTB4 ZC2HC1C ZC3H12D ZDHHC24 ZDHHC8 ZFP1 ZG16B ZMAT2 ZMYND8 ZNF358 ZNF385A ZNF408 ZNF410 ZNF500 ZNF514 ZNF589 ZNF652 ZNF654 ZNF682 ZNF683

Column: 41588_2021_990_MOESM4_ESM.xlsx-Supplementary_Table_10-Unnamed_5
Caption: aIHGC20**1**  Supplementary Tables 1–20
Genes (837): ABCC3 ABCF1 ABHD11 ABHD17C ABTB3 ACO1 ACP2 ACSM6 ACTN3 ACTR10 ACTR1A ACYP1 ADAM15 ADAMTS5 ADAMTSL4 ADAP2 ADCY9 ADRA2A ADRA2B AEN AGBL2 AKAP3 AKIRIN1 AKR1B1 ALOX15B ALOX5 AMBRA1 AMT ANGPTL5 ANKDD1B ANKRD36 ANKRD36C ANKRD45 ANO6 ANP32E APH1A AREL1 ARFGAP2 ARHGAP1 ARHGAP9 ARHGEF25 ARID4A ARID5A ARIH1 ARIH2 ARL14EP ARL3 ARMH1 ARMH3 ARMH4 ARMS2 ARNT ARVCF AS3MT ASCL2 ASGR2 ASRGL1 ASTL ASTN2 ASXL1 ATF6B ATG10 ATG13 ATL1 ATP1B2 ATP23 ATP2B1 ATP5MC3 ATP5MK ATP6V0A1 ATRIP AURKB B3GAT2 B3GNT8 B9D2 BANF1 BAZ1B BBS1 BCAR1 BCAT1 BCKDHA BCKDK BCL7B BEST1 BHLHE22 BIRC2 BIRC3 BMP8A BNIP1 BOLA1 BORCS7 BORCS8 BTAF1 BTBD16 BUD23 C10orf95 C16orf96 C19orf53 C1QTNF4 C1orf115 C1orf122 C1orf162 C1orf174 C1orf198 C1orf56 C1orf87 C3orf38 C3orf62 C4B CA14 CACNA1A CACYBP CADM2 CALCOCO2 CALD1 CALHM2 CAMP CARF CARNS1 CAVIN3 CBR3 CBX1 CCDC188 CCDC51 CCDC87 CCS CCT3 CD14 CD1E CD36 CD68 CD70 CD74 CDC25A CDC7 CDIP1 CDK5RAP3 CEACAM21 CELF1 CEP120 CERS2 CERT1 CFAP300 CFDP1 CGGBP1 CHMP2B CHRM4 CHRNA2 CHRNB1 CIAO1 CIBAR1 CKAP4 CKAP5 CKMT2 CLDN7 CLEC1B CLEC4E CLEC5A CLIC2 CNNM1 CNNM2 CNNM4 COL4A1 COL7A1 COL8A2 COL9A2 COMMD7 COMT COPZ2 CORO7 CORO7-PAM16 CPA3 CPED1 CREBRF CSF1R CSNK1A1 CSTPP1 CTDSPL CTNND1 CTRB1 CTSA CTSF CTSH CTSS CTTN CXCL5 CYBB CYBRD1 CYP17A1 CYP1B1 CYP27B1 CYP2C18 CYP4F22 DACT1 DAGLA DALRD3 DARS2 DCTN2 DDB2 DDIAS DDO DDR1 DDX55 DENND1A DENND2C DGCR8 DGKZ DLST DMAC2 DNAJA3 DNAJC10 DNALI1 DNMT3B DPH1 DPP3 DPYSL4 DST DUSP2 ECM1 EEF1AKMT3 EFNB3 EIF2B2 EIF2D EIF3M EIF4E2 ELMO2 EMP1 ENTREP1 EPDR1 EPHA10 EPHB2 EPHX2 EPHX4 ERBB2 ERICH4 ESD EXOSC5 EYA2 F13A1 F2 F2RL2 FADS3 FAHD2B FAM117B FAM178B FAM180B FAM20C FBP1 FBXW12 FCGR1A FCMR FCN1 FECH FEN1 FER1L5 FERMT3 FGF11 FGFR4 FHL3 FHL5 FNBP4 FRMD4B FUT9 FXN FXYD6 FZD9 GAD1 GALNT4 GAPDH GATAD2A GCNT4 GINM1 GJA1 GLI1 GLMP GLP1R GNB1L GNG11 GNGT2 GOLGA7B GOLPH3L GPAT2 GPATCH4 GPBAR1 GPER1 GPHN GPR52 GPX1 GRN GRPEL2 GTF2H4 GTF3C1 GUSB H2BC18 H3C13 H4C14 HAPLN4 HARBI1 HCK HDC HDHD2 HFM1 HIC1 HJURP HLA-B HLA-C HLA-DOB HLA-DQA2 HLA-DQB1 HLA-DQB2 HLA-DRB5 HLA-G HMGXB3 HMOX2 HMX3 HNMT HOMER2 HORMAD1 HOXB1 HOXB2 HOXB3 HOXB4 HOXB5 HOXB6 HOXB7 HOXB9 HOXD3 HOXD8 HPCAL4 HPSE2 HSD17B6 HSF2 HSP90AB1 HSPA1L HTR1F HTRA1 ICA1L IER2 IER3 IER3IP1 IFI27 IFI27L2 IFNAR1 IGFBP2 IGFBP7 IGSF9B IHO1 IL10RB IL19 IMPDH2 INA ING3 INPP5A INPP5B INSC IP6K2 IQGAP2 IRAG1 IRX3 ITGB3 ITGB5 ITLN1 ITPRIPL1 JAG1 JAM3 JUP KALRN KATNA1 KBTBD4 KCNIP3 KCNK17 KCNK5 KCTD3 KIAA0040 KIAA0586 KIF3B KIF5A KLHL20 KLHL5 KRT86 KYNU LAMB2 LAMP5 LAMTOR1 LARS1 LATS1 LEPR LGALS2 LGALSL LILRB4 LMAN2L LOC124902694 LOC124904411 LOX LOXL3 LPAR2 LRCH1 LRFN4 LRFN5 LRP1 LRP11 LRP4 LRRC8D LSM4 LTBP2 LY6G5C LYST LYVE1 MACF1 MACROH2A2 MADD MAFB MANEA MANEAL MAP3K11 MAP3K6 MAP4 MAPK8IP1 MAPKAPK2 MAPRE1 MARCHF9 MARCO MARS1 MAU2 MDK MEF2D MERTK MGLL MGRN1 MICB MICU1 MIP MKKS MLH3 MLLT10 MNT MPDU1 MPPED2 MPZL2 MRC2 MRGPRE MROH2A MRPL10 MRPL11 MRPL24 MRPS14 MRPS21 MRPS6 MS4A14 MTCH2 MTF1 MTHFS MTMR11 MTURN MXD3 MYBPC3 MYL9 MYLIP MYLK MYO1A MYO9B MYRF NAA38 NAB2 NAGPA NAXE NBEAL1 NBPF19 NCAN NCF1 NCKIPSD NDRG2 NDUFAF3 NDUFAF4 NDUFS3 NDUFS5 NEBL NECAP1 NEGR1 NEK9 NEMP1 NEU1 NEURL3 NFE2L1 NFIB NFKB1 NFXL1 NGF NHLH2 NICN1 NKX2-5 NLGN2 NLRC4 NME6 NMRAL1 NOA1 NOC3L NOL4L NOTCH2 NPL NR1H3 NR2C2AP NRAS NRG1 NRGN NSUN5 NT5C2 NUP160 NUP43 ODAD3 ODR4 OLFM1 ONECUT2 OSBPL1A OSBPL5 OTUD7B OVCA2 OXCT2 P2RY2 P4HTM PABPC4 PACSIN3 PALLD PAM PAM16 PAQR6 PCGF6 PCMT1 PCNX3 PCSK5 PDCD11 PDCD4 PDE4DIP PDE5A PDGFRB PDLIM7 PDP1 PEA15 PELI3 PEMT PEPD PF4V1 PFAS PFKFB2 PFKFB4 PHACTR1 PHF21A PHOSPHO1 PIAS2 PLA2G4A PLAAT3 PLAGL2 PLBD1 PLCE1 PLEKHA1 PLEKHH2 PLEKHO1 PLOD2 PLXNB1 PMF1-BGLAP PNKD PNMA1 PNPO POC1B POC1B-GALNT4 POC5 POGZ POLK POLR2B POM121 POU5F1 PPBP PPIC PPIL4 PPM1M PRDX6 PRELID1 PRIM1 PRKAR2A PRLR PRMT2IP PROX2 PRR15L PRUNE1 PRUNE2 PSD3 PSMA3 PSMC3 PSMD4 PSORS1C2 PTGS1 PTGS2 PTK2 PTPMT1 PTPRJ QRICH1 RAB24 RAB3IL1 RAB6B RABGAP1L RAD9A RAET1E RAET1G RANBP1 RAPSN RBBP8 RBM20 RBMS2 RBPMS2 RC3H1 RDH16 REST REV3L RFXANK RHBDL2 RHOA RHOBTB1 RILPL1 RIMS1 RIN1 RIN2 RNASE6 RNF141 RNF213 ROBO1 ROGDI RPA1 RPH3A RPRD2 RPS23 RPS26 RPS6KB2 RPS6KL1 RTN1 RTN4RL1 RUNX1 RYK S100A12 SAMD14 SAT2 SAYSD1 SCAP SCARB1 SCRN2 SDR9C7 SDSL SEC14L5 SEC23B SEMA3C SEMA4A SENP3 SEPTIN4 SERINC1 SERPINB2 SERPINB8 SERPINC1 SERPINI2 SETD4 SF3A3 SFXN2 SGSH SH3BGRL2 SH3BP2 SH3PXD2A SH3PXD2B SH3RF2 SHBG SHISA5 SHMT2 SHTN1 SIDT2 SKAP1 SLC16A10 SLC18B1 SLC1A3 SLC20A1 SLC24A3 SLC26A2 SLC26A6 SLC35D4 SLC39A13 SLC49A4 SLC60A2 SLC68A1 SLC6A12 SLC9A9 SLC9C2 SLX4IP SMG5 SMG6 SMPDL3A SMYD3 SNCAIP SND1 SNF8 SNRNP200 SNX11 SNX2 SNX21 SNX24 SORBS3 SORT1 SOX13 SOX15 SOX4 SPATA19 SPHK1 SPI1 SPINK8 SPOCD1 SPOCK1 SPRED1 SPRYD4 SRP72 SRR SSBP2 STAB1 STARD7 STAT6 STING1 STK32B STMN4 STX12 SUFU SV2A SYP TAB2 TAC3 TAGLN TANGO2 TARS2 TBKBP1 TBL2 TCEAL1 TCN2 TCTA TFAP2E TGFB1 TGFBI TGFBR2 THADA THBS1 TIGD6 TJP2 TLR5 TM6SF2 TM9SF4 TMA7 TMED10 TMEM121B TMEM127 TMEM144 TMEM158 TMEM170A TMEM176A TMEM176B TMEM258 TMEM51 TMEM88 TMEM91 TNFSF12 TNFSF13 TNN TNNT1 TOMM20L TP53 TP53I3 TRAF3IP2 TREX1 TRIM26 TRIM31 TRIM32 TRIM33 TRIM50 TRIM8 TRIP6 TRIR TRMT2A TRPM4 TSFM TSPAN12 TSPAN2 TSPAN33 TSPAN4 TSR1 TTC16 TTC24 TTLL3 TTLL5 TUBB1 TYW1B UBE2Z UCN2 UFL1 UGT1A9 ULBP1 ULBP2 UMPS UTP11 VAMP3 VANGL1 VARS2 VASN VNN1 VPS37D VPS45 WBP1L WDR6 XPNPEP1 YAE1 YAP1 YJEFN3 YLPM1 YRDC ZBED3 ZBTB39 ZBTB4 ZC2HC1C ZC3H12D ZDHHC24 ZDHHC8 ZFP1 ZG16B ZMAT2 ZMYND8 ZNF2 ZNF358 ZNF385A ZNF408 ZNF410 ZNF500 ZNF514 ZNF589 ZNF652 ZNF654 ZNF682 ZNF683
